Paper: PMC10853442
Source: Rummagene, which extracts columns of genes from supplementary tables. Genes are given as human symbols even where the study used another organism, and not in the table's order.

Column: fimmu-15-1347683.nxml-Table_3-Gene_ID
Genes (31): AHI1 ANXA4 ARHGAP18 BEX2 BEX4 COL1A2 COL3A1 COX19 CXCL17 DDX21 HSD17B2 IRF1 ITGAE LRRC59 LUM MMP7 MRPL41 MRPS7 MUC4 NCBP2 NCOR2 NDUFB2 PABPC4 PAICS PAK2 PPA1 PRSS22 SFRP2 SLC16A3 SURF4 TRIM31
